Gene lists read by software from the paper's tables and supplementary files (Rummagene). Names were converted to human gene symbols, whatever the organism studied; row order is not kept.

Genes (10): BCL2 CCL2 CD8A EPHA4 GADD45B IGF2R LIPA RAP1A SOCS1 SOCS5
Column: cancers-15-00080.nxml--Target_Cell
Caption: and metastasis, angiogenesis, the tumor microenvironment and immune escape of melanoma (as shown in **Table 1**)  Exosome-derived miRNAs in melanomaLow metastatic melanoma cell-p27Kip1/CDKN1B, c-KIT receptor and c-FOSMCP1RAP1ATIMP3 and MMPEPHA4LIN28B and HMGA2Bcl-2FibroblastSOCS1IGF2RLIPASOCS5CD8+ T cellGADD45Bβ-catenin

Paper: PMC9818028
